Paper: PMC10879645
Gene lists read by software from the paper's tables and supplementary files (Rummagene). Names were converted to human gene symbols, whatever the organism studied; row order is not kept.

Column: CNS-30-e14613.nxml-TABLE_2-OligoName
Genes (7): S100A10, GAPDH, PTX3, TGM1, FKBP5, GBP2, GFAP
